Paper: PMC11036647
Gene lists read by software from the paper's tables and supplementary files (Rummagene). Names were converted to human gene symbols, whatever the organism studied; row order is not kept.

Column: 12920_2024_Article_1873.nxml-Table_1-Gene
Genes (9): AIRE ATM DAZL EIF2B2 GDF9 LHCGR POLG USP9X XPNPEP2

Column: 12920_2024_Article_1873.nxml-Table_2-Gene
Genes (7): AIRE DACH2 EIF2B4 FMR1 GALT HS6ST2 NOBOX

Column: 12920_2024_Article_1873.nxml-Table_3-Unnamed_5
Genes (11): AIRE DACH2 DAZL EIF2B2 EIF2B4 FMR1 GALT HS6ST2 LHCGR POLG XPNPEP2
